Paper: PMC4289115 (part 11 of 16)
Source: Rummagene, which extracts columns of genes from supplementary tables. Genes are given as human symbols even where the study used another organism, and not in the table's order.

Column: NIHMS636733-supplement-1.xlsx-Supplementary_Table_7-Unnamed_452
Caption: We searched publically available databases, published reports, and our unpublished sequencing data (**Supplementary Table 1**)
Genes (18): EXOSC8 GCSH GP1BA ING1 LAS1L MARCKS NASP NUDT13 PAXIP1 PIAS3 POLA1 SCHIP1 SEMA4B SKP1 SPP1 TSPAN13 UBE4A ZNF524

Column: NIHMS636733-supplement-1.xlsx-Supplementary_Table_7-Unnamed_453
Caption: We searched publically available databases, published reports, and our unpublished sequencing data (**Supplementary Table 1**)
Genes (19): ASPNAT EYA4 GDE1 GPD2 INSM1 LDHA LITAF MAML3 MATK NUMB PCGF1 PIGF POLD3 SCN1B SLC11A2 SPRY1 TTC39B UBR5 ZNF594

Column: NIHMS636733-supplement-1.xlsx-Supplementary_Table_7-Unnamed_454
Caption: We searched publically available databases, published reports, and our unpublished sequencing data (**Supplementary Table 1**)
Genes (20): EZH2 GDF11 GPLD1 INSR LDLRAD3 LRP5 MAP1LC3B MATR3 NBPF3 NUP214 PCMT1 PIGP POLQ SCPEP1 SERPINA1 SLC17A5 SPRY2 TTC9 UGDH ZNF653

Column: NIHMS636733-supplement-1.xlsx-Supplementary_Table_7-Unnamed_455
Caption: We searched publically available databases, published reports, and our unpublished sequencing data (**Supplementary Table 1**)
Genes (20): F2RL3 GDI2 GPN1 IQGAP3 LGALS12 LRPAP1 MAP2K5 MAZ NABP1 NCAPD3 PCNA PKM POM121 SCYL3 SERPINA9 SLC22A1 SS18 TWSG1 UMPS ZNF91

Column: NIHMS636733-supplement-1.xlsx-Supplementary_Table_7-Unnamed_456
Caption: We searched publically available databases, published reports, and our unpublished sequencing data (**Supplementary Table 1**)
Genes (20): CMKLR2 FABP5 GEMIN2 IRF2 LGALS14 LRRC41 MAP7 MCAM NCAPG OGFRL1 PDCD10 PKN2 PPP1R10 SDC1 SERPINB3 SLC25A28 SSBP2 UBE2N UPF3A ZNRF2

Column: NIHMS636733-supplement-1.xlsx-Supplementary_Table_7-Unnamed_457
Caption: We searched publically available databases, published reports, and our unpublished sequencing data (**Supplementary Table 1**)
Genes (20): FADS1 GEMIN4 GPR161 IRF3 LGALS9 LRRFIP1 MAPK1 MCAT NCDN OGG1 PDS5A PLA2G15 PPP1R2 SEC16A SERPINB4 SLC25A38 ST13 UGDH USP1 ZSWIM2

Column: NIHMS636733-supplement-1.xlsx-Supplementary_Table_7-Unnamed_458
Caption: We searched publically available databases, published reports, and our unpublished sequencing data (**Supplementary Table 1**)
Genes (18): FAM120A GFI1B GPR171 IRF4 LLPH LTBP3 MDFIC NDST2 OGT PELP1 PLA2G6 PPP2CA SERHL2 SERPINB7 SLC25A4 ST3GAL6 ULBP2 USP14

Column: NIHMS636733-supplement-1.xlsx-Supplementary_Table_7-Unnamed_459
Caption: We searched publically available databases, published reports, and our unpublished sequencing data (**Supplementary Table 1**)
Genes (18): ABRAXAS2 GGH GPR18 IRF9 LTBR MBD6 MED24 NDUFAF3 ORAI3 PFAS PLOD3 PPP3CA SERPINE1 SFMBT2 SLC27A3 SYBU USP16 USP6

Column: NIHMS636733-supplement-1.xlsx-Supplementary_Table_7-Unnamed_460
Caption: We searched publically available databases, published reports, and our unpublished sequencing data (**Supplementary Table 1**)
Genes (18): FAM76A GHITM GPR3 ISG20 LTF MBNL2 MED4 NDUFC2 ORM1 PFDN4 PMM2 PPP6R3 SESTD1 SGMS2 SLC35H1 SYNM USP7 UTRN

Column: NIHMS636733-supplement-1.xlsx-Supplementary_Table_7-Unnamed_461
Caption: We searched publically available databases, published reports, and our unpublished sequencing data (**Supplementary Table 1**)
Genes (17): FANCC GLE1 GPR37L1 ITGA6 LYPLA1 MCL1 METTL16 OSBPL11 PFDN6 PMPCB PRC1 SF3B1 SGPL1 SLC39A7 TBL1XR1 UTP3 VAMP8

Column: NIHMS636733-supplement-1.xlsx-Supplementary_Table_7-Unnamed_462
Caption: We searched publically available databases, published reports, and our unpublished sequencing data (**Supplementary Table 1**)
Genes (18): FANCI GLO1 GPR65 ITGB1 LYZ MDM4 METTL21A NECAP2 OSBPL7 PGAP2 PMS1 PRIM1 SFR1 SH2D4A SLC4A4 TBX2 VAMP4 VPS13B

Column: NIHMS636733-supplement-1.xlsx-Supplementary_Table_7-Unnamed_463
Caption: We searched publically available databases, published reports, and our unpublished sequencing data (**Supplementary Table 1**)
Genes (17): FANCL GLT8D1 GPSM3 ITGB3BP MAG ME1 METTL8 NEK4 OTUD5 PGK1 PRIM2 SH3BGRL SKA2 SLC6A8 TDRD3 VPS13D VRK1

Column: NIHMS636733-supplement-1.xlsx-Supplementary_Table_7-Unnamed_464
Caption: We searched publically available databases, published reports, and our unpublished sequencing data (**Supplementary Table 1**)
Genes (18): FARSA GLUD1 GPX7 IVNS1ABP MAGEA8 MED17 MFNG NFIA P2RX4 PIAS2 PMVK PRKAR1A SH3BP4 SKP2 SLIT1 TESK1 VSIG10 VSNL1

Column: NIHMS636733-supplement-1.xlsx-Supplementary_Table_7-Unnamed_465
Caption: We searched publically available databases, published reports, and our unpublished sequencing data (**Supplementary Table 1**)
Genes (18): FAS GLUD2 GRAMD4 JARID2 MAL MEF2A MGAT4A NFRKB PAG1 PIK3CG PNO1 PRPSAP1 SHANK2 SLAMF8 SMARCA2 TFAP2A WASF1 WDR37

Column: NIHMS636733-supplement-1.xlsx-Supplementary_Table_7-Unnamed_466
Caption: We searched publically available databases, published reports, and our unpublished sequencing data (**Supplementary Table 1**)
Genes (17): CSKMT FBL GM2A GRAP JRKL MALT1 NGLY1 PANK2 PLAGL2 POLD4 PRR11 SHISA9 SLBP SMARCD1 TGOLN2 WIPI1 WNK1

Column: NIHMS636733-supplement-1.xlsx-Supplementary_Table_7-Unnamed_467
Caption: We searched publically available databases, published reports, and our unpublished sequencing data (**Supplementary Table 1**)
Genes (17): FBLN1 GMCL1 GRB2 JUNB MAP2K5 METTL4 MGLL NHLRC2 PLCG2 POLE3 PRR16 SIM2 SLC14A1 SMPD1 TIMP3 WLS WNT5A

Column: NIHMS636733-supplement-1.xlsx-Supplementary_Table_7-Unnamed_468
Caption: We searched publically available databases, published reports, and our unpublished sequencing data (**Supplementary Table 1**)
Genes (17): GMDS GRIA1 KCNH4 MAP3K10 MICAL2 NKAIN1 PCK2 PLK1 POLH PSEN1 SKIL SLC20A1 SNAPC3 TIPARP TMT1A WSB2 WWOX

Column: NIHMS636733-supplement-1.xlsx-Supplementary_Table_7-Unnamed_469
Caption: We searched publically available databases, published reports, and our unpublished sequencing data (**Supplementary Table 1**)
Genes (18): FCHO1 GMFB GRIK1 KDM5A MAP3K11 METTL8 MIF NKTR PCMTD1 PLK4 POLR1B PSMD11 SLC11A2 SLC25A36 SNRNP70 TJP1 WWTR1 YIPF1

Column: NIHMS636733-supplement-1.xlsx-Supplementary_Table_7-Unnamed_470
Caption: We searched publically available databases, published reports, and our unpublished sequencing data (**Supplementary Table 1**)
Genes (18): FDFT1 GMNN GRIP2 KDM5C MAP4K2 MFSD6 NME6 PCNX1 PMPCA POLR1C PSMG3 RIOX2 SLC12A2 SLC25A37 SNTB1 TJP2 XPA YPEL3

Column: NIHMS636733-supplement-1.xlsx-Supplementary_Table_7-Unnamed_471
Caption: We searched publically available databases, published reports, and our unpublished sequencing data (**Supplementary Table 1**)
Genes (18): CAPN15 FDPS GMPR GRK6 KEAP1 LPCAT1 MAPK10 MFSD8 NIFK NMNAT1 PDCD4 POLR1D PTMS SLC12A5 SLC25A40 TKT XPO1 YPEL5

Column: NIHMS636733-supplement-1.xlsx-Supplementary_Table_7-Unnamed_472
Caption: We searched publically available databases, published reports, and our unpublished sequencing data (**Supplementary Table 1**)
Genes (18): FEN1 GMPR2 GRP KHK LPCAT2 MAPK3 MLC1 NOL9 PDCD5 PNN POLR3A PTP4A1 SLC20A1 SLC27A3 SP110 TLR1 YAF2 ZDHHC23

Column: NIHMS636733-supplement-1.xlsx-Supplementary_Table_7-Unnamed_473
Caption: We searched publically available databases, published reports, and our unpublished sequencing data (**Supplementary Table 1**)
Genes (18): FGF18 GNAI3 GSR KHSRP LPL MAST2 MLKL NOP14 PDE4D PNO1 POLR3G PTPN9 SLC22A15 SLC2A4RG SPAG9 TLR4 YES1 ZDHHC4

Column: NIHMS636733-supplement-1.xlsx-Supplementary_Table_7-Unnamed_474
Caption: We searched publically available databases, published reports, and our unpublished sequencing data (**Supplementary Table 1**)
Genes (18): FGF6 GNAQ GSS KIAA1586 LRG1 MAT1A MMACHC NPAT PEX1 POLA1 POLR3K PTTG1 SLC25A16 SLC39A8 SREBF2 TMEFF1 YME1L1 ZDHHC7

Column: NIHMS636733-supplement-1.xlsx-Supplementary_Table_7-Unnamed_475
Caption: We searched publically available databases, published reports, and our unpublished sequencing data (**Supplementary Table 1**)
Genes (19): FGF8 GNB2 GTF2A1 KIF15 LRP3 MAT2A MOB3C NR2C2 OGA PGD POLE POMT2 PWP1 SLC37A1 SLC43A3 SRGAP2 TMEM47 YTHDC1 ZFHX3

Column: NIHMS636733-supplement-1.xlsx-Supplementary_Table_7-Unnamed_476
Caption: We searched publically available databases, published reports, and our unpublished sequencing data (**Supplementary Table 1**)
Genes (19): CEP43 GNL2 GTF2B KIF20A LRPPRC MAX MID1IP1 MOGS NRBF2 PGM3 POLE2 POU2F1 QRICH1 SLC41A2 SLC5A3 SRPX TMEM97 ZDHHC3 ZFP36

Column: NIHMS636733-supplement-1.xlsx-Supplementary_Table_7-Unnamed_477
Caption: We searched publically available databases, published reports, and our unpublished sequencing data (**Supplementary Table 1**)
Genes (19): FH GNL3 GTF2E1 KIF20B MAZ MIER3 MON1A NRDC NRROS PHACTR2 POLE3 PPA1 RAB23 SLC44A2 SLC7A1 SRRT TOM1L1 ZFAND5 ZHX1

Column: NIHMS636733-supplement-1.xlsx-Supplementary_Table_7-Unnamed_478
Caption: We searched publically available databases, published reports, and our unpublished sequencing data (**Supplementary Table 1**)
Genes (19): FLT1 GNS GTF2F2 KLF1 LRRC34 MBTPS1 MORF4L2 NSUN4 PHF11 POLG PPIA RAB3A RIOX2 SLC4A11 SLC7A2 SSX5 TOMM20 ZFR ZNF275

Column: NIHMS636733-supplement-1.xlsx-Supplementary_Table_7-Unnamed_479
Caption: We searched publically available databases, published reports, and our unpublished sequencing data (**Supplementary Table 1**)
Genes (19): DENND2B FNBP4 GOLPH3 GTF2H2 KLK10 LSM4 MCM3 MIPEP MORN2 NUDC PHF21A POLR2B PPME1 RAD18 SLC9A6 SLCO4A1 TOMM70 ZBTB21 ZMYM2

Column: NIHMS636733-supplement-1.xlsx-Supplementary_Table_7-Unnamed_480
Caption: We searched publically available databases, published reports, and our unpublished sequencing data (**Supplementary Table 1**)
Genes (18): FOXA2 GOSR2 GTF2H3 KPNA3 LSM7 MCTS1 MPHOSPH6 NUDT13 PHGDH POLR2G PPP1CB RAD21 SLFN11 SMAP2 ST6GAL1 TOP2B ZMYND11 ZNF432

Column: NIHMS636733-supplement-1.xlsx-Supplementary_Table_7-Unnamed_481
Caption: We searched publically available databases, published reports, and our unpublished sequencing data (**Supplementary Table 1**)
Genes (18): FOXD1 GOT2 GTF2H4 LAGE3 MEA1 MPI NAA38 NUMA1 PHLDA1 POLR2H PPP1R12A RAD51 SMAD5 SMPD1 STAT1 TOX4 ZMYND8 ZNF704

Column: NIHMS636733-supplement-1.xlsx-Supplementary_Table_7-Unnamed_482
Caption: We searched publically available databases, published reports, and our unpublished sequencing data (**Supplementary Table 1**)
Genes (19): ADGRG1 FOXK2 GTF3A LAIR1 LSS MEAF6 NIFK NUP210 PALS1 PHLDA2 POLR2J PPP1R7 RAD51AP1 SMARCC1 SNAP29 STRA6 TPP1 ZNF133 ZNF823

Column: NIHMS636733-supplement-1.xlsx-Supplementary_Table_7-Unnamed_483
Caption: We searched publically available databases, published reports, and our unpublished sequencing data (**Supplementary Table 1**)
Genes (18): FOXM1 GRB10 GTPBP1 LAIR2 LTV1 MED13 MLLT11 OAT PIK3CA POLR3C PPP2CA RAD51C SMC1A SNX13 SULT1A2 TRAK1 ZNF146 ZNF827

Column: NIHMS636733-supplement-1.xlsx-Supplementary_Table_7-Unnamed_484
Caption: We searched publically available databases, published reports, and our unpublished sequencing data (**Supplementary Table 1**)
Genes (18): FRG1 GRSF1 GTSE1 LAMC1 LUC7L MED16 MLST8 MPZL1 ODF2L PKD1 POLR3G PPP2R1B RAD54L SMC3 SPAG1 SUPT4H1 TRIP6 ZNF148

Column: NIHMS636733-supplement-1.xlsx-Supplementary_Table_7-Unnamed_485
Caption: We searched publically available databases, published reports, and our unpublished sequencing data (**Supplementary Table 1**)
Genes (16): FTSJ1 GSPT1 GYPE LAMP1 LUC7L3 MED22 MREG POM121 PTPA RAN SMC6 SPATA13 SUPT5H TENM4 TSPAN14 ZNF638

Column: NIHMS636733-supplement-1.xlsx-Supplementary_Table_7-Unnamed_486
Caption: We searched publically available databases, published reports, and our unpublished sequencing data (**Supplementary Table 1**)
Genes (18): FUBP1 GSR H2AZ2 LANCL1 LY6E MED27 MORF4L2 MRI1 OGG1 PKD2 POP4 PPP3CA RANGAP1 SMOC1 SPINK4 SUPT6H TSPAN6 ZWINT

Column: NIHMS636733-supplement-1.xlsx-Supplementary_Table_7-Unnamed_487
Caption: We searched publically available databases, published reports, and our unpublished sequencing data (**Supplementary Table 1**)
Genes (17): FUS GSS LATS1 LTO1 LYAR MACROH2A1 MED7 MPO MRPL57 PLAGL2 POP5 PPP6C RBBP8 SNRPB SPTY2D1 SURF1 TSPYL1

Column: NIHMS636733-supplement-1.xlsx-Supplementary_Table_7-Unnamed_488
Caption: We searched publically available databases, published reports, and our unpublished sequencing data (**Supplementary Table 1**)
Genes (16): FUT4 GTF2A2 H2AZ1 LBR LYRM2 MR1 MRPL12 OSBPL9 PLCH1 POT1 PPT2 RBM8A SNX7 SQOR SVIL TUBB4A

Column: NIHMS636733-supplement-1.xlsx-Supplementary_Table_7-Unnamed_489
Caption: We searched publically available databases, published reports, and our unpublished sequencing data (**Supplementary Table 1**)
Genes (17): FXN GTF2B HAT1 LDHA LYST MEI1 MRPL14 MRPS25 OXSR1 PLEK POU2AF1 PRDX5 RCAN1 SOD2 STK38L SYNE1 TUSC3

Column: NIHMS636733-supplement-1.xlsx-Supplementary_Table_7-Unnamed_490
Caption: We searched publically available databases, published reports, and our unpublished sequencing data (**Supplementary Table 1**)
Genes (17): G3BP1 GTF2F1 HAUS7 LYZ MEN1 MRPL16 MS4A3 P3H1 PAAF1 PLEKHA1 PPIA PREP RCCD1 SON STOM SYNE2 TWF1

Column: NIHMS636733-supplement-1.xlsx-Supplementary_Table_7-Unnamed_491
Caption: We searched publically available databases, published reports, and our unpublished sequencing data (**Supplementary Table 1**)
Genes (17): GAK GTF2H1 HCLS1 LIPT1 MAD2L1 METTL23 MRPL21 MSRB2 PACRGL PLEKHA5 PPID PRKAB1 RECQL4 SOX11 STX12 SYT1 TXNIP

Column: NIHMS636733-supplement-1.xlsx-Supplementary_Table_7-Unnamed_492
Caption: We searched publically available databases, published reports, and our unpublished sequencing data (**Supplementary Table 1**)
Genes (16): GALNS GTF2H4 LMNA MANEA MFAP1 MRPL23 MT1F PAFAH2 PLEKHA8 PPIG PRKAB2 REEP1 SOX17 SWAP70 TAB1 TYR

Column: NIHMS636733-supplement-1.xlsx-Supplementary_Table_7-Unnamed_493
Caption: We searched publically available databases, published reports, and our unpublished sequencing data (**Supplementary Table 1**)
Genes (17): GALNT1 GTF3C3 HDAC1 LMX1B MAP2K3 MFNG MRPL24 MTHFD2 PAK1 PLIN2 PPP1CC PRKAG1 RERE SP100 SYCP2 TANK UBL3

Column: NIHMS636733-supplement-1.xlsx-Supplementary_Table_7-Unnamed_494
Caption: We searched publically available databases, published reports, and our unpublished sequencing data (**Supplementary Table 1**)
Genes (17): GALNT2 GTPBP4 HDAC6 KIZ LNPEP MARCKS MICALL2 MRPL36 MTHFD2L PANK4 PPP1R8 PRKCSH RFC2 SPATA18 SYNJ1 TBC1D22A UBXN7

Column: NIHMS636733-supplement-1.xlsx-Supplementary_Table_7-Unnamed_495
Caption: We searched publically available databases, published reports, and our unpublished sequencing data (**Supplementary Table 1**)
Genes (16): GAPDH GUCY1B1 HEXA MATK MIER1 MRPL4 MTMR6 PANX1 PLP2 PPP2R1B PRKDC RFC4 SPEN SYT7 TBC1D8B UMPS

Column: NIHMS636733-supplement-1.xlsx-Supplementary_Table_7-Unnamed_496
Caption: We searched publically available databases, published reports, and our unpublished sequencing data (**Supplementary Table 1**)
Genes (17): GAPDHS H2AZ2 HEXIM1 LSM1 MATR3 MINK1 MRPL41 MTPAP PAQR7 PLSCR1 PPP2R5C PRKRA RGS3 SPIN4 TACC1 TBC1D9B UQCRC1

Column: NIHMS636733-supplement-1.xlsx-Supplementary_Table_7-Unnamed_497
Caption: We searched publically available databases, published reports, and our unpublished sequencing data (**Supplementary Table 1**)
Genes (16): HADHA HIPK3 KMT2A LSP1 MAZ MRPL44 MUTYH PARK7 PMAIP1 PPP2R5E RHEB SPTBN1 TACC2 TBCCD1 THAP12 USP4

Column: NIHMS636733-supplement-1.xlsx-Supplementary_Table_7-Unnamed_498
Caption: We searched publically available databases, published reports, and our unpublished sequencing data (**Supplementary Table 1**)
Genes (17): DESI2 ELOB GART HADHB HIRA LSR MCAM MLLT3 MRPS12 MXD1 PBLD PML PRMT5 RHOBTB3 SRD5A3 TACSTD2 USP46

Column: NIHMS636733-supplement-1.xlsx-Supplementary_Table_7-Unnamed_499
Caption: We searched publically available databases, published reports, and our unpublished sequencing data (**Supplementary Table 1**)
Genes (17): GCSH H1-4 HAT1 LTA4H MCAT MMP1 MRPS23 MYL12A PBRM1 PNPLA8 PRDX1 PRPS2 RMI1 SRGAP2C TADA2B TCF25 VAMP3

Column: NIHMS636733-supplement-1.xlsx-Supplementary_Table_7-Unnamed_500
Caption: We searched publically available databases, published reports, and our unpublished sequencing data (**Supplementary Table 1**)
Genes (17): GDI2 H2AC17 HBB LTB MDFIC MMP2 MRPS26 MYO19 PCBD1 POC5 PRDX3 PRPSAP1 RNF113A SRRM2 TAPT1 TCF4 VAMP8

Column: NIHMS636733-supplement-1.xlsx-Supplementary_Table_7-Unnamed_501
Caption: We searched publically available databases, published reports, and our unpublished sequencing data (**Supplementary Table 1**)
Genes (17): GEMIN2 H3C11 HBD LZTFL1 MED24 MMRN2 MRPS34 MYO1B PCF11 POFUT1 PRKDC PRR3 RNF126 ST3GAL1 TARP TEAD1 VWA5A

Column: NIHMS636733-supplement-1.xlsx-Supplementary_Table_7-Unnamed_502
Caption: We searched publically available databases, published reports, and our unpublished sequencing data (**Supplementary Table 1**)
Genes (17): GEMIN4 H4C2 HBP1 LZTR1 MED4 MORN1 MRTO4 MYO1G PCGF3 POLG PRKRA PSMA1 RNPC3 STEAP1 TBC1D15 TECPR2 WAC

Column: NIHMS636733-supplement-1.xlsx-Supplementary_Table_7-Unnamed_503
Caption: We searched publically available databases, published reports, and our unpublished sequencing data (**Supplementary Table 1**)
Genes (17): CSKMT GFI1 H4C13 HBQ1 M6PR MRFAP1 MS4A3 MYO5A PCGF6 PPA2 PSMA5 RNPS1 STMN3 TBC1D30 TF THAP12 WDR1

Column: NIHMS636733-supplement-1.xlsx-Supplementary_Table_7-Unnamed_504
Caption: We searched publically available databases, published reports, and our unpublished sequencing data (**Supplementary Table 1**)
Genes (16): CFAP44 GGCT HBS1L HK2 MAD2L1 METTL16 MRPL15 MSH6 MZF1 PDCD4 PLPP5 PRMT1 PSMB1 ROCK1 TBC1D8 TFF3

Column: NIHMS636733-supplement-1.xlsx-Supplementary_Table_7-Unnamed_505
Caption: We searched publically available databases, published reports, and our unpublished sequencing data (**Supplementary Table 1**)
Genes (17): GGH HDAC1 HLA-DOA MADD METTL21A MRPS27 MSI2 N4BP1 PDCD6IP PPDPF PRMT3 PSMB5 RPA2 SYNJ2 TBC1D8B TFPI WWP2

Column: NIHMS636733-supplement-1.xlsx-Supplementary_Table_7-Unnamed_506
Caption: We searched publically available databases, published reports, and our unpublished sequencing data (**Supplementary Table 1**)
Genes (17): GINS1 HDAC2 HLA-DPA1 MAEA METTL8 MRRF MT1X N4BP2L2 PDZD8 PPIP5K1 PRPF19 PSMB7 RPL13A TAGLN3 TCEA3 THADA XPC

Column: NIHMS636733-supplement-1.xlsx-Supplementary_Table_7-Unnamed_507
Caption: We searched publically available databases, published reports, and our unpublished sequencing data (**Supplementary Table 1**)
Genes (17): GIP HDAC3 HLA-DRA MAFF MFNG MRTO4 MTCH2 NAA15 PEF1 PPP1R15A PRPF4 PSMC4 RPL27A TBX3 TCTA THBS3 YIPF5

Column: NIHMS636733-supplement-1.xlsx-Supplementary_Table_7-Unnamed_508
Caption: We searched publically available databases, published reports, and our unpublished sequencing data (**Supplementary Table 1**)
Genes (17): GIT2 HDAC6 HMGB1 MAGEA3 MGAT4A MSH2 MTFMT NAGK PER3 PPP2R3C PRPS1 PSMC5 RPS25 TCEAL3 TGFB2 THNSL2 YLPM1

Column: NIHMS636733-supplement-1.xlsx-Supplementary_Table_7-Unnamed_509
Caption: We searched publically available databases, published reports, and our unpublished sequencing data (**Supplementary Table 1**)
Genes (16): GJB5 HDAC7 HMGB2 MAGEF1 MT1X MTFP1 NAMPT PEX14 PRAM1 PRPSAP2 PSMD10 RRM1 TCEAL7 THBS4 TINF2 YWHAE

Column: NIHMS636733-supplement-1.xlsx-Supplementary_Table_7-Unnamed_510
Caption: We searched publically available databases, published reports, and our unpublished sequencing data (**Supplementary Table 1**)
Genes (17): GLE1 HDC HMGN1 MAGOH MGLL MT2A MTHFD2L NASP PGAM1 PREX1 PRR3 PSMD14 RRM2 TCIRG1 TIMM23 TM9SF4 ZBED1

Column: NIHMS636733-supplement-1.xlsx-Supplementary_Table_7-Unnamed_511
Caption: We searched publically available databases, published reports, and our unpublished sequencing data (**Supplementary Table 1**)
Genes (16): GLMN HDGFL3 HMGN2 MAN2A1 MIF MTM1 NBR1 PGM1 PRKCA PRRC2C PSMD3 RRP1 TGIF1 TIMP2 TMBIM6 ZBTB20

Column: NIHMS636733-supplement-1.xlsx-Supplementary_Table_7-Unnamed_512
Caption: We searched publically available databases, published reports, and our unpublished sequencing data (**Supplementary Table 1**)
Genes (16): GLRA3 HEBP1 HMGN3 MAN2A2 MUL1 MYB PGM2 PRMT2 PSIP1 PSMD5 RIOX2 RSRC2 THBD TJP2 TMC6 ZBTB38

Column: NIHMS636733-supplement-1.xlsx-Supplementary_Table_7-Unnamed_513
Caption: We searched publically available databases, published reports, and our unpublished sequencing data (**Supplementary Table 1**)
Genes (17): GMPS HEBP2 HMGN4 MANF MIPEP MUS81 MYBBP1A NCEH1 PHACTR4 PRNP PSMA1 PSMD7 RUNX1 THBS2 TLN2 TMEM53 ZC3H13

Column: NIHMS636733-supplement-1.xlsx-Supplementary_Table_7-Unnamed_514
Caption: We searched publically available databases, published reports, and our unpublished sequencing data (**Supplementary Table 1**)
Genes (15): GNA13 HIBCH HMMR MAP2K5 MUTYH MYC NCLN PHC2 PSMA2 PSMD8 SAP30 THRAP3 TM9SF3 TMEM8B ZDHHC3

Column: NIHMS636733-supplement-1.xlsx-Supplementary_Table_7-Unnamed_515
Caption: We searched publically available databases, published reports, and our unpublished sequencing data (**Supplementary Table 1**)
Genes (17): COPS9 GNAT1 HIRA HNF1A INAFM1 MAP2K7 MXD4 NCOA3 NIFK PHF13 PSMA3 PSME3 SAP30BP SLC9D1 THY1 TNFRSF10C ZMAT3

Column: NIHMS636733-supplement-1.xlsx-Supplementary_Table_7-Unnamed_516
Caption: We searched publically available databases, published reports, and our unpublished sequencing data (**Supplementary Table 1**)
Genes (17): HK1 HNF1B MAP3K5 MLC1 MYBL2 MYLIP NDE1 PI4K2A PSAT1 PSMA4 PSMG1 RACK1 SDC1 TIFA TMEM135 TNFRSF11B ZNF148

Column: NIHMS636733-supplement-1.xlsx-Supplementary_Table_7-Unnamed_517
Caption: We searched publically available databases, published reports, and our unpublished sequencing data (**Supplementary Table 1**)
Genes (17): GNB3 HK2 HNF4G MAP4K5 MLKL MYC MYO10 NDUFAB1 PI4K2B PSIP1 PSMA5 PTDSS1 SEC62 TIPIN TNFRSF1A VMA12 ZNF185

Column: NIHMS636733-supplement-1.xlsx-Supplementary_Table_7-Unnamed_518
Caption: We searched publically available databases, published reports, and our unpublished sequencing data (**Supplementary Table 1**)
Genes (17): GNL2 HEMK2 HLTF HNRNPA1 MAPK7 MMACHC MYCBP2 NDUFAF4 PICALM PSMA6 PSPH PTGES3 SEPHS1 TM6SF1 TMEM39A TNFRSF25 ZNF217

Column: NIHMS636733-supplement-1.xlsx-Supplementary_Table_7-Unnamed_519
Caption: We searched publically available databases, published reports, and our unpublished sequencing data (**Supplementary Table 1**)
Genes (16): EEF1AKMT1 GNPAT HMBS HNRNPA2B1 MAPRE1 MOGS MYL12B PIGG PSMB4 PSTPIP1 PTOV1 SELENON TMEM106C TMEM41B TNFSF10 ZNF22

Column: NIHMS636733-supplement-1.xlsx-Supplementary_Table_7-Unnamed_520
Caption: We searched publically available databases, published reports, and our unpublished sequencing data (**Supplementary Table 1**)
Genes (16): GOSR1 HMG20A HNRNPA3 MAPRE2 MON1A NAA10 NAALADL1 NEDD4 PIGK PSMC2 PTP4A1 SERPINB3 TMEM107 TMEM45B TNRC6B ZNF415

Column: NIHMS636733-supplement-1.xlsx-Supplementary_Table_7-Unnamed_521
Caption: We searched publically available databases, published reports, and our unpublished sequencing data (**Supplementary Table 1**)
Genes (15): GP1BA HMG20B HNRNPAB MORN2 NAA20 NAP1L1 NEK1 PIGV PSMC3IP PTER PTPN1 TMEM132A TMEM50A TOP3A ZNF423

Column: NIHMS636733-supplement-1.xlsx-Supplementary_Table_7-Unnamed_522
Caption: We searched publically available databases, published reports, and our unpublished sequencing data (**Supplementary Table 1**)
Genes (17): GPD2 HMGB1 HNRNPC MAT2A MPHOSPH6 NAA25 NBPF1 NFAT5 PIK3R3 PSMC6 PTGR1 PTPN6 SFPQ STING1 TMEM50B TPCN1 ZNF532

Column: NIHMS636733-supplement-1.xlsx-Supplementary_Table_7-Unnamed_523
Caption: We searched publically available databases, published reports, and our unpublished sequencing data (**Supplementary Table 1**)
Genes (17): GPLD1 HMGB3 HNRNPF MACO1 MAT2B MPI NAGPA NCAM1 NFE2L1 PINK1 PSMD3 PTH2R PTPRF SGK1 TMEM54 TRADD ZNF544

Column: NIHMS636733-supplement-1.xlsx-Supplementary_Table_7-Unnamed_524
Caption: We searched publically available databases, published reports, and our unpublished sequencing data (**Supplementary Table 1**)
Genes (17): GPN1 HMGCR HNRNPH1 MBD1 MPO NANOS1 NCF1 NFIL3 PITHD1 PSMD9 PTK2B PWP1 SH3GL2 TMEM59 TMEM97 TRANK1 ZNF593

Column: NIHMS636733-supplement-1.xlsx-Supplementary_Table_7-Unnamed_525
Caption: We searched publically available databases, published reports, and our unpublished sequencing data (**Supplementary Table 1**)
Genes (16): GPR15 HMGCS1 HNRNPH2 MBD4 NASP NCOA4 NHLRC3 PLAAT3 PSME2 PTP4A3 PYCR1 SHC1 TMEM87B TMPO TRIM45 ZNF91

Column: NIHMS636733-supplement-1.xlsx-Supplementary_Table_7-Unnamed_526
Caption: We searched publically available databases, published reports, and our unpublished sequencing data (**Supplementary Table 1**)
Genes (17): GPR18 HMGN4 HNRNPK MBNL1 MPZL1 NCBP2 NDUFAB1 NHSL1 PLEKHA1 PTMA PTPDC1 PYCR2 SHCBP1 TMEM8B TNFAIP3 TRIOBP ZSCAN12

Column: NIHMS636733-supplement-1.xlsx-Supplementary_Table_7-Unnamed_527
Caption: We searched publically available databases, published reports, and our unpublished sequencing data (**Supplementary Table 1**)
Genes (16): GPR3 HACD2 HNRNPA0 HNRNPL MCCC2 MREG NDUFB3 NKIRAS2 PLEKHM2 PTPN2 RAB11A SLBP TMTC3 TNFAIP8 TRPM2 ZSCAN18

Column: NIHMS636733-supplement-1.xlsx-Supplementary_Table_7-Unnamed_528
Caption: We searched publically available databases, published reports, and our unpublished sequencing data (**Supplementary Table 1**)
Genes (16): GPR37L1 HNRNPAB HNRNPM MCL1 MRI1 NDUFB7 NLN NUCLEOLIN PNRC2 PTPN23 PTPRJ RAB1A SLC17A2 TNFSF10 TNFSF15 TSC2

Column: NIHMS636733-supplement-1.xlsx-Supplementary_Table_7-Unnamed_529
Caption: We searched publically available databases, published reports, and our unpublished sequencing data (**Supplementary Table 1**)
Genes (16): GRAMD4 HNRNPC HNRNPR MCM3 MRPL57 NCOA1 NDUFC1 NME1 PODN PTPRC PTTG1 RAB3A SLC22A3 TNP1 TNS3 TSC22D3

Column: NIHMS636733-supplement-1.xlsx-Supplementary_Table_7-Unnamed_530
Caption: We searched publically available databases, published reports, and our unpublished sequencing data (**Supplementary Table 1**)
Genes (16): GRB2 HNRNPF HOXC11 MCM5 MRPL12 NDUFA11 NDUFS3 NOC2L POLD3 PTPRE PTTG2 RAB3GAP2 SLC25A27 TOMM40L TOP1 TSFM

Column: NIHMS636733-supplement-1.xlsx-Supplementary_Table_7-Unnamed_531
Caption: We searched publically available databases, published reports, and our unpublished sequencing data (**Supplementary Table 1**)
Genes (16): GRIK1 HNRNPH2 HOXD10 MCM7 MRPL14 NDUFB10 NDUFS8 NOC3L POLR3A PVALB RAB11FIP1 RAB8A SLC25A36 TP53INP2 TPR TSHZ2

Column: NIHMS636733-supplement-1.xlsx-Supplementary_Table_7-Unnamed_532
Caption: We searched publically available databases, published reports, and our unpublished sequencing data (**Supplementary Table 1**)
Genes (16): GRIP2 HNRNPK HPS1 MCRS1 MRPL16 NDUFB7 NDUFV1 NECTIN1 NOC4L POMGNT1 RAB27A RABGEF1 SLC38A2 TPMT TREM1 TSPAN31

Column: NIHMS636733-supplement-1.xlsx-Supplementary_Table_7-Unnamed_533
Caption: We searched publically available databases, published reports, and our unpublished sequencing data (**Supplementary Table 1**)
Genes (16): GRK6 HNRNPR HSPA4 MDH1 MRPL21 NDUFC1 NDUFV2 NOL10 PPCS PWP1 RAB2B RAC2 SLC39A10 TRAF4 TRIB2 TTC38

Column: NIHMS636733-supplement-1.xlsx-Supplementary_Table_7-Unnamed_534
Caption: We searched publically available databases, published reports, and our unpublished sequencing data (**Supplementary Table 1**)
Genes (15): GRM1 HOXA10 HSPA8 MDM2 MRPL23 NDUFS3 NOLC1 PPIE RAB3IP RAD1 RAD50 SLC44A2 TRAF5 TRIB3 TUBG2

Column: NIHMS636733-supplement-1.xlsx-Supplementary_Table_7-Unnamed_535
Caption: We searched publically available databases, published reports, and our unpublished sequencing data (**Supplementary Table 1**)
Genes (16): GRP HOXA9 HSPA9 MED17 MRPL24 NECAB3 NEFH NOP14 PPME1 RAB4B RAD21 RAD51AP1 SLC4A1AP TRAK1 TRMT5 TXNRD3
